Gene lists read by software from the paper's tables and supplementary files (Rummagene). Names were converted to human gene symbols, whatever the organism studied; row order is not kept.

Genes (38): ADAM17, FGA, VPS11, APOM, FGB, HLA-DPA1, APOA2, CYP27A1, IRGQ, CD93, CEP170, ATP2B1, ADA2, SELENOP, CD163, MMP1, MYO5A, HP1BP3, SLC3A2, FUCA1, APOE, MARCO, MORC3, NAMPT, FLG, ITIH4, TNIP3, RNASEH2C, FCGR3A, CXCL8, KYNU, WAPL, PLAUR, CEBPB, VCAM1, GPNMB, GLUL, SMAP2
Column: Table_1.docx-0-Downregulated_proteins
Caption: 6 for details on selection. All the differentially regulated proteins can be found in **Supplementary Table 1**  Click here for additional data file

Genes (37): VSIG4, APOA2, ADA2, CXCL8, CTSD, ACSL5, FLG, NAMPT, NFKB2, ITIH2, ATP2B1, IRGQ, SELENOP, MYO5A, APOC4, CD163, IL1RN, CEP170, WAPL, TNIP1, VCAM1, CYP27A1, SLC3A2, FCGR3A, PLAUR, RNASEH2C, TGFBI, CD82, MORC3, APOM, C4BPB, SMAP2, GLUL, FUCA1, MMP1, FGA, PPT1
Column: Table_1.docx-0-Downregulated_proteins_1
Caption: 6 for details on selection. All the differentially regulated proteins can be found in **Supplementary Table 1**  Click here for additional data file

Genes (35): CXCL8, HLA-E, CTSD, APOM, PARP9, IL1RN, NFKB2, PDHX, RIGI, APOC4, CD163, ITIH2, GLUL, RNASEH2C, C4BPB, VSIG4, FUCA1, WAPL, TNIP1, FLG, F13B, ACSL5, SNX9, APOA2, C1R, CD82, PPT1, ATP2B1, DEFA1, ECM1, USP39, SMAP2, MYO5A, MORC3, TGFBI
Column: Table_1.docx-0-Downregulated_proteins_2
Caption: 6 for details on selection. All the differentially regulated proteins can be found in **Supplementary Table 1**  Click here for additional data file

Genes (34): HABP2, ITIH2, NFKB2, VSIG4, F13B, HBD, ECM1, RIGI, USP39, SNX9, TGFBI, SAA4, DEFA1, HLA-E, PPT1, PFKFB3, KNG1, A2M, APOC4, C4BPB, TNIP1, CTSA, PDHX, CTSD, MTSS1, FAM91A1, PDCD4, IL1RN, CD82, ACSL5, ICAM1, MLEC, C1R, PARP9
Column: Table_1.docx-0-Unnamed_3
Caption: 6 for details on selection. All the differentially regulated proteins can be found in **Supplementary Table 1**  Click here for additional data file

Genes (34): GIMAP7, TERF2IP, HBD, PARP9, F13B, LPP, CTSA, MCM7, PDCD4, IL1B, FAM91A1, HABP2, PDHX, MTSS1, RIGI, FKBP5, A2M, KNG1, STAB1, SNX9, DEFA1, PFKFB3, HLA-DRB1, APOC2, MCL1, HLA-E, ECM1, TRAF1, COL3A1, ICAM1, USP39, SAA4, MLEC, C1R
Column: Table_1.docx-0-Unnamed_4
Caption: 6 for details on selection. All the differentially regulated proteins can be found in **Supplementary Table 1**  Click here for additional data file

Genes (38): IL1A, CD81, PFKFB3, COL3A1, HABP2, MCL1, KNG1, FKBP5, HBD, EMILIN2, GIMAP5, TERF2IP, GIMAP7, PDCD4, NRP1, SLFN5, FN1, COL1A1, AP3D1, TRAF1, MLEC, MCM7, MTSS1, A2M, CLEC5A, SAA4, SAA1, HLA-DRB1, NPL, APOC2, CTSA, LPP, FGG, PLTP, IL1B, STAB1, SERPINB3, FAM91A1
Column: Table_1.docx-0-Upregulated_proteins
Caption: 6 for details on selection. All the differentially regulated proteins can be found in **Supplementary Table 1**  Click here for additional data file

Genes (38): CD81, EMILIN2, LPP, IL1A, PLIN2, FN1, FGG, SAA1, IL1B, COL1A1, NADSYN1, TERF2IP, STAB1, FCN1, NRP1, GIMAP7, ZFYVE16, PLTP, SLFN5, NPL, SERPINB2, MCM7, APOC2, SERPINB3, MMP9, GIMAP5, CD74, CLEC5A, AP3D1, ATP13A3, LBP, NUP160, FKBP5, GIMAP6, MCL1, COL3A1, JUNB, TRAF1
Column: Table_1.docx-0-Upregulated_proteins_1
Caption: 6 for details on selection. All the differentially regulated proteins can be found in **Supplementary Table 1**  Click here for additional data file

Genes (39): EMILIN2, APOC1, DCP1A, FCN1, ATP13A3, COL1A1, TGM2, PTGS2, AP3D1, JUNB, SLFN5, NRP1, NPL, NUP160, COXFA4, CD74, APOF, CD81, NADSYN1, CFB, HLA-DPB1, PLIN2, SERPINB3, GIMAP6, SAA1, PLTP, MMP9, FCAR, FN1, GIMAP5, ZFYVE16, FGG, TNFRSF1B, C1QB, SERPINB2, F9, BIN1, LBP, IL1A
Column: Table_1.docx-0-Upregulated_proteins_2
Caption: 6 for details on selection. All the differentially regulated proteins can be found in **Supplementary Table 1**  Click here for additional data file

Genes (38): C1QB, GPNMB, MARCO, HLA-DPB1, APOF, NADSYN1, ZFYVE16, APOE, HP1BP3, FCN1, F9, COXFA4, BIN1, TNIP3, JUNB, LBP, ATP13A3, NUP160, DCP1A, PTGS2, CFB, CD93, KYNU, APOC1, CD74, PLIN2, VPS11, GIMAP6, TGM2, CEBPB, SERPINB2, ITIH4, FGB, FCAR, ADAM17, TNFRSF1B, HLA-DPA1, MMP9
Column: Table_1.docx-0-Unnamed_8
Caption: 6 for details on selection. All the differentially regulated proteins can be found in **Supplementary Table 1**  Click here for additional data file

Genes (38): VCAM1, KYNU, PLAUR, FCGR3A, DCP1A, CD93, HLA-DPB1, MMP1, CEBPB, APOF, COXFA4, IRGQ, APOC1, ADA2, BIN1, PTGS2, NAMPT, CYP27A1, MARCO, SELENOP, GPNMB, HP1BP3, APOE, VPS11, FCAR, FGA, ITIH4, CEP170, TNIP3, F9, SLC3A2, TNFRSF1B, HLA-DPA1, TGM2, FGB, ADAM17, C1QB, CFB
Column: Table_1.docx-0-Unnamed_9
Caption: 6 for details on selection. All the differentially regulated proteins can be found in **Supplementary Table 1**  Click here for additional data file

Paper: PMC10239926
